Gene lists read by software from the paper's tables and supplementary files (Rummagene). Names were converted to human gene symbols, whatever the organism studied; row order is not kept.

Genes (13): AGO2, CAPRIN2, CNBP, CPSF6, DICER1, DIS3L2, FKBP4, GTF2F1, HNRNPC, IGF2BP1, KHDRBS1, LIN28A, SRSF3
Column: main.nxml--RBPs_name
Caption: all the 13 RBP and their triplicate pairs. The associated details are given in **Table 1**  Table for RMSD values for the selected 13 RBPs complexes, with and without the prime motifAGO2RNA_seq2RNA_seq3CAPRIN2CNBPCPSF6DICER1DIS3L2FKBP4GTF2F1HNRNPCIGF2BP1KHDRBS1LIN28ASRSF3

Genes (15): AGO2, ALKBH5, CAPRIN1, ELAVL1, EWSR1, FUS, HNRNPC, MOV10, PUM2, QKI, SRSF1, TAF15, TIA1, TIAL1, ZC3H7B
Column: mmc12.xlsx-Sheet1-Table_S12_Benchmarking_evaluation_for_different_tools_on_Graphprot_dataset_Related_to_Figure_7; mmc9.xlsx-Sheet1-Unnamed_15; mmc8.xlsx-Sheet1-Unnamed_15
Caption: performance heatmaps and radar plots are given in the associated Tables S10, S11, and **S12**  Table S12. Benchmarking evaluation for different tools on Graphprot dataset, related to Figure 7

Genes (135): ACIN1, ADAR, AGO1, AGO2, AGO3, AGO4, AIFM1, ALKBH5, ALYREF, AUH, BCCIP, BUD13, CAPRIN1, CBX7, CELF2, CNBP, CPSF6, CSTF2T, DDX3X, DDX42, DDX54, DGCR8, DHX9, DICER1, DIS3L2, DKC1, EIF3A, EIF3B, EIF3D, EIF3G, EIF4A1, EIF4A3, EIF4G1, EIF4G2, ELAVL1, ELAVL3, EWSR1, FAM120A, FBL, FKBP4, FMR1, FUS, FXR1, FXR2, GNL3, GTF2F1, HNRNPA1, HNRNPA2B1, HNRNPC, HNRNPD, HNRNPK, HNRNPL, HNRNPM, HNRNPU, HNRNPUL1, IGF2BP1, IGF2BP2, IGF2BP3, ILF3, KHDRBS1, KHDRBS2, KHDRBS3, KHSRP, LARP4B, LARP7, LIN28A, LIN28B, LSM11, MBNL1, MBNL2, METTL14, METTL3, MOV10, MSI1, MSI2, NCBP3, NONO, NOP56, NOP58, NPM1, NUMA1, OBI1, PCBP2, PRPF8, PTBP1, PUM1, PUM2, QKI, RANGAP1, RBFOX2, RBM10, RBM22, RBM27, RBM39, RBM47, RBM5, RBM6, RC3H1, RO60, RTCB, SAFB2, SBDS, SF3A3, SF3B4, SLBP, SLTM, SMNDC1, SND1, SRSF1, SRSF10, SRSF3, SRSF7, SRSF9, TAF15, TARBP2, TARDBP, TENT4B, TIA1, TIAL1, TNRC6A, TRA2A, U2AF1, U2AF2, UPF1, VIM, WTAP, XRN2, YTHDC1, YTHDC2, YTHDF1, YTHDF2, YWHAG, ZC3H7B, ZFP36, ZNF184
Column: mmc13.xlsx-Sheet1-Unnamed_1; mmc14.xlsx-Sheet1-Table_S14_Initial_peak_data_download_from_ENCORI_and_final_Peak_data_after_filtering_peak_length_5bp_to_300_Bp_Related_to_Figure_11
Caption: http://starbase.sysu.edu.cn/ and **Table S13**  Table S13. Primary data information including accession id, tissue and study, related to Figure 11

Genes (125): ACIN1, ADAR, AGO1, AGO2, AGO3, AGO4, AIFM1, ALKBH5, ALYREF, AUH, BCCIP, BUD13, CAPRIN1, CBX7, CELF2, CNBP, CPSF6, CSTF2T, DDX3X, DDX42, DDX54, DGCR8, DHX9, DICER1, DIS3L2, DKC1, EIF4A1, EIF4A3, EIF4G1, EIF4G2, ELAVL1, ELAVL3, EWSR1, FAM120A, FBL, FKBP4, FMR1, FUS, FXR2, GNL3, GTF2F1, HNRNPA1, HNRNPA2B1, HNRNPC, HNRNPD, HNRNPK, HNRNPL, HNRNPM, HNRNPU, HNRNPUL1, IGF2BP1, IGF2BP2, IGF2BP3, KHDRBS1, KHDRBS2, KHDRBS3, KHSRP, LARP4B, LARP7, LIN28A, LIN28B, LSM11, MBNL1, MBNL2, METTL14, METTL3, MOV10, MSI1, MSI2, NCBP3, NONO, NOP56, NOP58, NPM1, NUMA1, OBI1, PCBP2, PRPF8, PTBP1, PUM2, QKI, RANGAP1, RBFOX2, RBM10, RBM22, RBM27, RBM39, RBM47, RBM5, RBM6, RC3H1, RO60, RTCB, SAFB2, SBDS, SF3A3, SF3B4, SLBP, SLTM, SMNDC1, SRSF1, SRSF10, SRSF3, SRSF7, SRSF9, TAF15, TARBP2, TARDBP, TIA1, TIAL1, TNRC6A, TRA2A, U2AF2, UPF1, VIM, WTAP, XRN2, YTHDC1, YTHDC2, YTHDF1, YTHDF2, YWHAG, ZC3H7B, ZFP36, ZNF184
Column: mmc2.xlsx-Table_S1-Table_S1_Primary_motif_for_each_RBP_and_percentage_of_it_s_occurrence_Related_to_Figure_11; mmc3.xlsx-Sheet1-Table_S3_Co-occuring_motifs_information_their_sequence_and_percentage_of_co-occurence_Related_to_Figure_1
Caption: (92.27%), whereas the least abundant prime motif was based on CCUGGAGG for SLBP protein (**Table S1**)  Table S1. Primary motif for each RBP and percentage of it's occurrence, related to Figure 11

Genes (29): CIRBP, CPEB4, ELAVL1, FUS, FXR1, FXR2, HNRNPA1, HNRNPA2B1, HNRNPC, HNRNPF, IGF2BP1, IGF2BP2, IGF2BP3, KHDRBS1, LIN28A, LIN28B, MSI1, NUCLEOLIN, PABPC1, PCBP2, PUM2, QKI, RBFOX2, RBM47, TAF15, TARDBP, TIA1, U2AF2, ZFP36
Column: mmc10.xlsx-Sheet1-Table_S10_Benchmarking_evaluation_for_different_tools_on_beRBP_dataset_Related_to_Figure_7
Caption: including the corresponding average performance heatmaps and radar plots are given in the associated **Tables S10**  Table S10. Benchmarking evaluation for different tools on beRBP dataset, related to Figure 7

Genes (57): AIFM1, ALKBH5, BUD13, CBX7, CELF2, CSTF2T, DDX54, DHX9, DKC1, EIF4A1, EIF4A3, EIF4G1, ELAVL3, EWSR1, FAM120A, FBL, GNL3, HNRNPD, HNRNPL, KHDRBS2, KHDRBS3, KHSRP, LARP4B, LARP7, LIN28B, MBNL1, METTL14, MOV10, NCBP3, NONO, NOP58, NPM1, NUMA1, OBI1, PRPF8, PUM2, RBM10, RBM22, RBM5, RBM6, RC3H1, RTCB, SAFB2, SBDS, SF3A3, SF3B4, SLBP, SRSF1, SRSF10, TAF15, TARBP2, TRA2A, UPF1, VIM, YTHDC1, YTHDF2, ZFP36
Column: mmc6.xlsx-Sheet1-Table_S6_Machine_learning_statistics_for_all_the_RBP_of_set_Related_to_Figure_5
Caption: at 91 bases window size with an average accuracy of 75.25% (Tables S5 and **S6**)  Table S6. Machine learning statistics for all the RBP of set, related to Figure 5

Genes (129): ACIN1, ADAR, AGO1, AGO2, AGO3, AGO4, AIFM1, ALKBH5, ALYREF, AUH, BCCIP, BUD13, CAPRIN1, CBX7, CELF2, CNBP, CPSF6, CSTF2T, DDX3X, DDX42, DDX54, DGCR8, DHX9, DICER1, DIS3L2, DKC1, EIF4A1, EIF4A3, EIF4G1, EIF4G2, ELAVL1, ELAVL3, EWSR1, FAM120A, FBL, FKBP4, FMR1, FUS, FXR1, FXR2, GNL3, GTF2F1, HNRNPA1, HNRNPA2B1, HNRNPC, HNRNPD, HNRNPK, HNRNPL, HNRNPM, HNRNPU, HNRNPUL1, IGF2BP1, IGF2BP2, IGF2BP3, ILF3, KHDRBS1, KHDRBS2, KHDRBS3, KHSRP, LARP4B, LARP7, LIN28A, LIN28B, LSM11, MBNL1, MBNL2, METTL14, METTL3, MOV10, MSI1, MSI2, NCBP3, NONO, NOP56, NOP58, NPM1, NUMA1, OBI1, PCBP2, PRPF8, PTBP1, PUM2, QKI, RANGAP1, RBFOX2, RBM10, RBM22, RBM27, RBM39, RBM47, RBM5, RBM6, RC3H1, RO60, RTCB, SAFB2, SBDS, SF3A3, SF3B4, SLBP, SLTM, SMNDC1, SND1, SRSF1, SRSF10, SRSF3, SRSF7, SRSF9, TAF15, TARBP2, TARDBP, TIA1, TIAL1, TNRC6A, TRA2A, U2AF1, U2AF2, UPF1, VIM, WTAP, XRN2, YTHDC1, YTHDC2, YTHDF1, YTHDF2, YWHAG, ZC3H7B, ZFP36, ZNF184
Column: mmc7.xlsx-Sheet1-Table_S7_Benchmarking_evaluation_for_RBPSpot_on_different_composition_of_dataset_Related_to_Figure_8; mmc9.xlsx-Sheet1-Table_S9_Benchmarking_evaluation_for_DeepCLIP_on_different_composition_of_dataset_Related_to_Figure_8; mmc15.xlsx-Sheet1-Table_S15_Finalized_hyperparameter_detail_used_for_all_131_RBP_Related_to_Figure_4; mmc8.xlsx-Sheet1-Table_S8_Benchmarking_evaluation_for_iDeepE_on_different_composition_of_dataset_Related_to_Figure_8
Caption: compared tools. The complete details and data for the benchmarking studies are given in **Tables S7**  Table S7. Benchmarking evaluation for RBPSpot on different composition of dataset, related to Figure 8

Genes (14): AGO2, ALKBH5, CAPRIN1, ELAVL1, EWSR1, FUS, HNRNPC, MOV10, PUM2, QKI, TAF15, TIA1, TIAL1, ZC3H7B
Column: mmc7.xlsx-Sheet1-Unnamed_16; mmc7.xlsx-Sheet1-Unnamed_32

Genes (127): ACIN1, ADAR, AGO1, AGO2, AGO3, AGO4, AIFM1, ALKBH5, ALYREF, AUH, BCCIP, BUD13, CAPRIN1, CBX7, CELF2, CNBP, CPSF6, CSTF2T, DDX3X, DDX42, DDX54, DGCR8, DHX9, DICER1, DIS3L2, DKC1, EIF4A1, EIF4A3, EIF4G1, EIF4G2, ELAVL1, ELAVL3, EWSR1, FAM120A, FBL, FKBP4, FMR1, FUS, FXR1, FXR2, GNL3, GTF2F1, HNRNPA1, HNRNPA2B1, HNRNPC, HNRNPD, HNRNPK, HNRNPL, HNRNPM, HNRNPU, HNRNPUL1, IGF2BP1, IGF2BP2, IGF2BP3, ILF3, KHDRBS1, KHDRBS2, KHDRBS3, KHSRP, LARP4B, LARP7, LIN28A, LIN28B, LSM11, MBNL1, MBNL2, METTL14, METTL3, MOV10, MSI1, MSI2, NCBP3, NONO, NOP56, NOP58, NPM1, NUMA1, OBI1, PCBP2, PRPF8, PTBP1, PUM2, QKI, RANGAP1, RBM10, RBM22, RBM27, RBM39, RBM47, RBM5, RBM6, RC3H1, RO60, RTCB, SAFB2, SBDS, SF3A3, SF3B4, SLBP, SLTM, SMNDC1, SND1, SRSF1, SRSF10, SRSF3, SRSF7, TAF15, TARBP2, TARDBP, TIA1, TIAL1, TNRC6A, TRA2A, U2AF1, U2AF2, UPF1, VIM, WTAP, XRN2, YTHDC1, YTHDC2, YTHDF1, YTHDF2, YWHAG, ZC3H7B, ZFP36, ZNF184
Column: mmc4.xlsx-Sheet1-Table_S4_Top_100_features_for_each_RBP_on_the_basis_of_f-score_Related_to_Figure_3
Caption: the positive and negative instances. The most important top 100 features are given in **Table S4**  Table S4. Top 100 features for each RBP on the basis of f-score, related to Figure 3

Genes (44): AGO2, ALKBH5, CAPRIN1, ELAVL1, EWSR1, FMR1, FUS, FXR1, FXR2, HNRNPA1, HNRNPA2B1, HNRNPC, HNRNPK, HNRNPL, IGF2BP1, IGF2BP2, IGF2BP3, KHDRBS1, KHDRBS2, KHDRBS3, LIN28A, LIN28B, MBNL1, MOV10, MSI1, PCBP2, PTBP1, PUM2, QKI, RBFOX2, RBM47, RBM5, RBM6, SRSF1, SRSF10, SRSF7, SRSF9, TAF15, TARDBP, TIA1, TIAL1, U2AF2, ZC3H7B, ZFP36
Column: mmc11.xlsx-Sheet1-Table_S11_Benchmarking_evaluation_for_different_tools_on_RBPSpot_dataset_Related_to_Figure_7
Caption: corresponding average performance heatmaps and radar plots are given in the associated Tables S10, **S11**  Table S11. Benchmarking evaluation for different tools on RBPSpot dataset, related to Figure 7

Genes (72): ACIN1, ADAR, AGO1, AGO2, AGO3, AGO4, ALYREF, AUH, BCCIP, CAPRIN1, CNBP, CPSF6, DDX3X, DDX42, DGCR8, DICER1, DIS3L2, EIF4G2, ELAVL1, FKBP4, FMR1, FUS, FXR1, FXR2, GTF2F1, HNRNPA1, HNRNPA2B1, HNRNPC, HNRNPK, HNRNPM, HNRNPU, HNRNPUL1, IGF2BP1, IGF2BP2, IGF2BP3, ILF3, KHDRBS1, LIN28A, LSM11, MBNL2, METTL3, MSI1, MSI2, NOP56, PCBP2, PTBP1, QKI, RANGAP1, RBFOX2, RBM27, RBM39, RBM47, RO60, SLTM, SMNDC1, SND1, SRSF3, SRSF7, SRSF9, TARDBP, TIA1, TIAL1, TNRC6A, U2AF1, U2AF2, WTAP, XRN2, YTHDC2, YTHDF1, YWHAG, ZC3H7B, ZNF184
Column: mmc5.xlsx-Sheet1-Table_S5_Machine_learning_statistics_for_all_the_RBP_of_set_A_Related_to_Figure_5
Caption: to 90.57% (EIF4A1) at 91 bases window size with an average accuracy of 75.25% (**Tables S5**)  Table S5. Machine learning statistics for all the RBP of set A, related to Figure 5

Paper: PMC8605353
